Paper: PMC9294636
Gene lists read by software from the paper's tables and supplementary files (Rummagene). Names were converted to human gene symbols, whatever the organism studied; row order is not kept.

Column: fendo-13-895010.nxml--Target_Gene
Caption: and NF-κB signaling pathway, TGF-β/SMAD pathway, CADM1/STAT3 signaling, KEGG pathway, and AGE-RAGE regulatory cascade. **Table 1**  Summary of miR-21 in diabetic nephropathy (DN) reported in the relevant studiesClinical studyMMP9PTENSmad7 and PTENMMP-9MMP2Smad7TIMP3IMP3Cdk6FOXO1
Genes (6): FOXO1, PTEN, MMP9, IMP3, TIMP3, MMP2
